Gene lists read by software from the paper's tables and supplementary files (Rummagene). Names were converted to human gene symbols, whatever the organism studied; row order is not kept.

Genes (2464): PRKG2, MUC3A, ZNF595, ETV4, ESM1, DCBLD1, SDK2, CPD, NEIL2, TMEM59, KIF22, ANGPT4, MARVELD3, FADS6, NAGLU, FLG, MALL, TMEM132C, DTYMK, CAV1, BZW2, TBC1D20, PRR15, STIM2, ATAD2, PFKP, MRC2, TNFSF4, GPR88, RBP7, FGF13, NMT2, SOX9, ABCA5, CDKN1A, VAMP1, RPS2, KIAA0319, GNB1L, HAUS1, PIP5K1B, VENTX, STIL, HAVCR2, TEAD4, SPATA17, HAPLN1, CYP4F22, SLC2A13, BRIP1, ACACA, CD74, MMP14, P4HA3, CALML6, APOD, EIF1AX, ARL1, TNFRSF19, CALCRL, CTSV, CDC45, HMGB2, FSTL5, ZNF480, CENPX, PARP10, GHR, TICRR, FAAH, NGFR, ANLN, GGT1, QRFPR, PLEKHG1, P2RX1, SS18L2, SIDT2, ZNF135, DDO, PCDHA1, PREX2, RADIL, TMC8, GEM, PCDHGB1, PHF19, NEU1, FADS2, SH3BP5, NETO2, ADAMTS6, SYT2, AKAP5, PICK1, CNRIP1, TP53INP1, SFRP2, DNAAF3, ESCO2, DPYSL5, MANBA, SPTBN4, SYT12, GOLGA8A, CYYR1, HYDIN, MELK, NHLRC4, ANGPT2, TMT1B, DGKB, HS3ST4, NRARP, SMIM3, CCNA2, ADGRF1, ABCA8, TMEM87A, CCR7, ANGPTL4, GTSE1, PLXDC1, NCAPG, RHEBL1, C11orf87, MIEF2, OXTR, NUF2, SHCBP1, ZNF385C, PTPRB, ZBED8, ZNF730, KCNMB2, DLL3, PLPP5, SH2D5, NCF2, DKK2, LY6K, LIF, AMPH, CP, LAMB3, SDC4, BMAL2, CXCL2, GPR161, NDE1, GPER1, SYT16, FCGR2A, ASPA, ELOVL4, SLC30A9, POLD3, ENO2, MCOLN2, GASK1B, SOX3, SCAI, PIMREG, NT5C1B, GJC1, LRR1, GBP3, MRPL23, PP2D1, DOCK11, BCL11A, CSGALNACT2, UBE2C, CTDSPL2, FOXM1, STARD5, APOE, AIF1L, ITM2C, TPST1, PMP22, EPYC, VSNL1, HHIPL2, TRHDE, CREBRF, GLYATL2, OGDHL, CMKLR2, TFR2, ADAMTS20, CPA4, PENK, ARL6IP5, FXYD6, COL23A1, KCNA7, THRB, TTYH1, NPAS3, CYP26A1, ITIH5, KIF17, LAMB2, PADI1, UHRF1, CENPK, TMEM263, NOP58, NRG4, TNC, CYP39A1, CLSPN, MAL2, DNMT3B, ITGA10, HRNR, DEPDC1B, MGAT4A, KBTBD7, TMEM54, SERPINF1, CNKSR3, ORAI3, ZDHHC9, ADAMTS10, ACAD8, PPAT, NCOA4, AVPR1A, BORCS8-MEF2B, CYB5B, BCL11B, SGSM3, GRIA4, ARID5B, KCNA3, POU3F1, TRIM7, RPIA, SETDB2, CDK18, RGS16, LRRTM1, SLCO5A1, BTN2A2, FILIP1, ASB13, SMPDL3B, LGALS3, ABI3, PSKH1, E2F8, NASP, CALML4, DRAM1, APOA1, CD7, XPO1, CENPU, LACC1, P4HTM, H2BC15, AKAP12, ADORA1, BLCAP, ADAM22, OSBPL6, SLC39A7, KLHL24, CCPG1, MAP4K1, MBOAT2, LUM, RFTN2, OMG, DBF4, NTSR1, RASEF, TM2D1, HEXB, GOLGA8H, CDCA5, F11R, PPP2R5B, CD163L1, SUPT3H, PCDHGB3, ZNF385B, LAMA3, SCLT1, WNK4, C16orf89, KLF5, TNIK, NPPB, CDCA3, NR2E1, CKMT1B, SLPI, KIF21B, RPE65, PLCE1, ANKLE1, TAFA4, IDUA, SEMA6D, SEL1L3, TUNAR, DNAH11, KIF20A, ARL6IP6, SERPINB2, SLC43A2, TMPRSS2, POPDC1, CHPF2, CENPF, TLR3, RELL2, SPINK5, CIP2A, OIP5, SIL1, DSCAM, BIRC3, NRK, IL20RB, POLA1, NOS2, CLN8, ALDH1A1, EMID1, CSMD3, LTBP4, VASN, ZNF100, BDH2, COG6, SACK1B, GLDC, F3, PTN, NUPR1, TMC5, NAT16, FRZB, NACAD, ESPL1, SFMBT2, MAPT, CTSO, NUP153, ASRGL1, ZNF732, CATSPERH, PAQR8, MOAP1, SPRY1, SLC25A42, HTR1F, LDOC1, TMEM171, SQSTM1, NEO1, RACGAP1, GALNTL6, CDH22, VWF, TMEM47, IRF4, FERMT1, TEKT2, DBF4B, GAS6, RHBDF1, TAPBP, HS3ST3B1, TRPM6, SERPINA6, WWP1, HAUS8, ALS2CL, AURKA, PAK6, CD46, CENPA, RUMY1, NGEF, SRPRB, TIMP3, RDH10, GAL, PRRG2, RNF43, CALCOCO1, MCM10, FGF17, GPR3, CA10, TMEM216, DIAPH3, CDS1, AKR1B1, MYH3, GPSM3, ALDH3A1, MYL3, HIP1, ICMT, CA11, ABCA13, ITGA11, HLA-DRA, XYLT1, CCNB1, GPR39, ZNF714, SPARCL1, TMEM156, NRN1, RNF182, GXYLT2, MTCL3, FMN2, BEND6, ECT2, TMEM225B, CNTN3, TG, BST1, KNL1, PGM1, LIPA, MAGIX, RTN2, SMIM1, RASGEF1C, TDO2, CACNA2D3, RASSF4, HPS3, SLC2A12, ADM5, JUND, BHLHE22, DCTN6, H2BC11, HVCN1, NSD2, ANKRD13A, CCDC3, CHIC1, SERPINB1, SERINC5, OASL, DRD1, ZNF726, RNF138, NKX2-3, TMSB15A, GPRIN3, TNFRSF11A, RANBP3L, THG1L, ZNF724, CACNA1A, CRYBG2, ST3GAL6, DBNDD1, C8orf88, MT1E, ZCCHC24, DTD1, DCAF8, BARHL2, PGBD1, CD36, ITPRIPL1, RWDD2A, NTRK1, LYPD1, SULT2B1, TJP2, MTSS1, NAGK, APOL1, CD8A, CDH13, CNTN4, RNFT2, TMEM63C, PAK5, CLN5, CLEC2L, ADD2, TMEM187, FAM20A, GSN, FAM111B, CXCL11, WDR76, TOX, KIF4A, SUSD4, DEPDC1, MYO1D, ZBTB7C, CCDC150, RIBC2, EVX1, HHEX, SLC7A1, NETO1, ADGRG1, KIF2C, MYRF, GPM6B, KCNQ2, BATF3, MS4A7, KAT2B, SLC16A4, HROB, CCL26, HMX2, KLK10, SMIM10L2B, VEPH1, TM9SF2, ARHGAP26, SLC38A7, TMEM106B, WNT10A, KCTD14, KRT4, PKP3, SMC4, NXPH1, PCP4, SLC1A7, GALNT12, DAW1, STAC2, CHAC2, VSTM2L, CHRD, OSR1, GCNT2, H4C5, NCAPH, LIMS4, SPOCK1, DLEC1, GREM2, EDN1, PIK3AP1, IGF2R, GABRA2, CSAD, FAP, CRISPLD2, DENND2C, LPAR1, GALR1, HPCAL4, LMO3, MYZAP, C2CD4B, FHIP2A, RAMP3, GUCY1A2, CLEC7A, ZFYVE1, KDM1B, COX14, TNFRSF8, EPHX4, SLC35B3, EXOSC8, GMIP, AKR1C2, IER5L, GBA1, PTCHD1, CDKL5, SIX1, CYP7B1, GK, EN1, BTN3A3, ADCYAP1R1, CFAP45, MMS22L, TSPAN2, CLCN7, L1CAM, CDH20, EVX2, VRK1, MEST, BUB1B, TNFRSF14, COL9A3, DACH1, SLC25A19, BTG2, EXOC6, DDIAS, ANKRD37, MAGI3, BTN3A1, CTNNBL1, OPN1SW, SLC35B2, APOL3, TUBA3D, KCNN3, STK32B, MAGI2, SMOC2, TBCEL, DCC, PTH1R, SPAG5, AASS, SLC5A4, CLCA2, SLC9A7, FRMD3, PPFIA2, PLAAT4, SLC26A9, MCM6, SPDL1, GDF15, SLC22A4, DNAAF8, NFATC2, TMEM117, AP5Z1, AMFR, NALF1, ZMYND8, S1PR3, KIF6, TMEM169, USP1, GABARAPL1, PDK4, ASAH1, MKI67, CDCA7L, ADRA1B, KCNK10, ABCA4, ZWINT, PCSK1, CYTIP, DIRAS3, COL14A1, DBNDD2, ZNF114, GBX2, MYRIP, PLA2G4A, SOD2, ITGBL1, YBX2, USH1G, PLEKHF1, DYRK1B, PPP2R2B, TVP23C, IDO2, HEG1, TCP10L, OGFRL1, GABBR2, MMP2, EMILIN1, MXD1, ATP6V1C1, UCN2, PLIN1, SLC8A1, COMP, STXBP6, FTH1, CACNA2D2, KLF6, KLRG2, MYBL2, IL7R, DOK4, CCNB3, CEMIP2, ATP6V0D2, KCNT2, ATCAY, ZNF367, IQGAP3, MPZL3, ADCYAP1, KIF14, ADCY5, KLRC2, ARHGAP33, IL1B, MLYCD, CTSA, ARL6IP1, THRA, ETS1, EGR2, FOXD1, MANSC1, LTBP3, CAMKV, CFB, EIF4EBP1, HBP1, KIF11, NOP56, NKIRAS1, S100A2, LY6E, EEF2KMT, PHKG1, OVCH1, FBL, FOXD3, MYCN, CXCL10, PDIA5, RPSA2, FABP6, GRM4, SGSH, TROAP, TAGLN2, TEDC1, PCLAF, BHLHE23, AGTR1, AFDN, GINS2, CLCNKA, ERG, PRR35, UNC5B, CHMP4C, APP, FOXO4, MTBP, OLFM3, SHBG, UNKL, NPY5R, SELENOP, AMPD3, MCTP1, WNT2, PLCB3, SOX7, HPRT1, NRGN, CHRNA5, SLC25A23, DCLK2, ZNF467, KIRREL3, CHPF, MFAP2, SCNN1A, RTKN2, MMP9, ZBTB8B, ADAMTS5, MYCBP, LDLRAD3, NCSTN, TFEC, LMO2, ARRDC3, CFD, COCH, DCPS, KIT, CFAP20DC, GULP1, PPIF, ZNF22, PPP1R14A, IFIH1, FBXL15, CDCA2, LRRN4CL, PCNT, KDELR3, STAC, CCNE2, HSPA4L, MDC1, EPHA4, DGKK, FAM110A, FABP4, AAMDC, SNX25, MED30, POU3F3, IL17RD, MAD2L1, MAP7, GLB1L3, SLCO2A1, MAPRE3, PDCD4, HLA-B, ZNF274, ERCC6L, NEK2, IL24, HLA-A, WWC1, PSAPL1, CXADR, SEMA3C, FUCA1, PCDH7, FAT2, ADAM11, CERS4, PLCXD3, PLXDC2, ACCS, RBL1, MCM5, ARHGAP18, TOX3, TESK2, DMBX1, PERP, NLGN1, FANCB, HTRA1, PSAP, GPX3, POU6F1, DUT, NKAIN1, SNCB, CDNF, DNAJC28, PNMA2, TNR, ADAMTS9, FGD5, OLFML2B, CCNJ, CEACAM1, POC1A, RSKR, EFNA1, CYP51A1, ADTRP, RAI14, TNFSF14, SPC25, SCX, TBC1D30, H2AX, MFGE8, LRRC10B, SLC7A8, PLCL1, SRGAP2C, S100A10, POLQ, ANG, POLR1G, IRF8, NR5A2, ADGRL2, GIPC3, IRAG1, SUSD6, MCM4, CFAP91, PLA2G6, DCLK1, DCN, PTCH2, FOXN4, PDE7A, ARRB2, IFNGR1, PDGFD, LRRC20, C4B, MAP3K15, SLC24A4, PTHLH, RIMKLA, ELAVL2, RABGEF1, GLIS2, NMU, CHAF1B, RAMP1, GPC6, SLC9A9, TLN2, FANCA, ARHGEF37, TCP11L2, IFITM10, ADARB1, GABRA5, SLC1A3, OPTN, TRIL, INSYN2B, NUDT15, CASTOR2, NUDT1, LBH, ADAMTS8, ANKRD36C, MMP13, SERPINA1, NTF4, EMC10, RCAN2, FADS1, SCN9A, FZD4, ZNF524, NEK10, PUDP, SOX5, PIK3CD, PCDHGA8, ETNPPL, ATOSA, ORC6, C6orf52, SC5D, KLHL28, NDC80, CHI3L1, FBXL8, ACACB, UQCC5, CEP15, DOCK10, RILP, PHGDH, ACVR1B, SLC44A2, PGAM5, H6PD, RNF144A, FNDC3B, THBD, STK32A, DRD2, MPP4, FEZ1, NOSTRIN, NPTX1, TMEM71, UBTD1, PIERCE2, RNF103, IQGAP2, SLAMF9, MTFR2, LPAR6, RPL17-C18orf32, DNASE2, ACP5, CAMK2N2, IRX4, MOV10L1, A2M, AKR1B10, INSRR, MEGF10, SERTM1, LMNTD1, CDT1, SLC18A2, SSTR2, PRDM13, S100A3, TTC39A, TEX19, ANKRD1, WNT7B, PKN3, FOXQ1, GRIK2, ARC, TGFB3, NECAB3, UBA7, H3C14, FKBP5, PAPOLA, HID1, HMCN1, NECTIN4, WDR17, UGGT2, KHDRBS3, SLC17A5, F10, TMIE, PRIMA1, HOXB8, CASP7, SNRPF, WFDC10B, SEZ6L2, KLF4, MET, HMGB1, TONSL, TMEM240, JUN, SLC13A5, CYSLTR1, USP44, FAM78B, ARHGAP9, PAFAH2, FNDC11, ARHGEF3, PLIN4, FST, ANKRD45, BLM, TMEM175, CPA5, POLR3G, TBC1D31, FXYD7, NDNF, GCK, LHFPL2, SOX6, LRRC4, MUC20, KCNK15, P3H4, PRSS3, ARHGEF39, NBPF14, ANXA10, MYC, EPRS1, LMNB2, CCDC17, IGF2BP2, ZNF850, UBASH3B, TFAP4, GJB2, PLA1A, WDR72, PRKCH, C11orf98, NEURL1B, HACE1, APCDD1L, TMPO, CD14, HAS2, SERPING1, MARCHF4, CDC42EP5, FANCE, PCDH1, CEP72, PDE8B, NADK2, MT1M, PRKCG, TP53TG3D, EFEMP1, CCDC68, TMEM74, DDN, SCARB2, LBR, KCNA2, NELL1, STRIP2, ITGB3BP, DAB1, TRPM8, E2F1, ENGASE, IRS4, RAB26, PCED1B, CEP55, GDAP1L1, TPM1, TRIP13, CLMP, SERPINE1, CFH, TOPBP1, SESN3, CCDC138, UNC5D, PCDH20, DTNA, BRCA2, GPCPD1, TMEM140, MAP1LC3A, CCNA1, VAV3, SERINC1, GNAI1, EDN3, NEGR1, TRAM1, KREMEN2, H1-2, CXCL14, COL16A1, LTBR, GFAP, GOLGA8B, HCLS1, RFC4, PRIM1, CREG2, ZNF35, PLEKHS1, LCN12, CHST15, VMAC, PLK1, SCP2, RGL1, HLA-C, LRRC15, TACC3, RCC1, DUSP1, VAT1L, SMC2, IFI6, RFPL4A, PRKCA, BHLHE41, EBNA1BP2, GJA5, DNAJC16, MMP24, OCA2, NIPAL2, MAGEH1, RCOR2, CYP2A6, ABHD2, C3orf80, DNAH10, CXCL12, ZSCAN31, SLC1A6, ADORA2A, BNC1, PEG10, ACSS3, CHST9, NAPB, EVA1A, MCEE, ABCC6, RGS2, MATK, ENTPD7, ANKRD18B, IPO5, IGF1, ST18, BEST3, GAP43, MPPED2, SLC16A12, NR3C2, HTR6, JUP, GCHFR, SERPINB7, TPX2, ZNF107, LAT2, VSTM2B, PTGER3, DYNLT2B, RORA, H4C8, SLC38A12, FAM184B, SOBP, ATRNL1, PLXND1, NPIPB6, SKA1, ENPP5, TLL1, C4orf50, LYAR, SCN3B, ASIC2, FAM124A, CHAF1A, METAP1, MYOCD, H2BC18, STX1B, MAN1C1, FTSJ1, ITGA9, REEP5, CBLN2, MOSPD1, PIK3R1, INAFM2, LRRN3, YPEL2, RBM24, ATP6V0D1, LDLRAD4, ADCY6, ARSJ, ARHGAP11A, PFAS, MAMLD1, PKP2, ZNF488, CDCA7, SHISAL1, DCST2, PGPEP1, GNGT2, GMNN, CCL5, GNA14, MGP, TTF2, EME1, TCTN3, PPP1R1B, GLTPD2, TENM2, TP53INP2, PANX2, SYNGR2, SKA3, HCN4, FKBP11, WDR62, ST20-MTHFS, CENPV, WDR54, RTP4, CCDC160, COL4A2, CMTM8, NPIPB15, SLC25A27, ADAMTS19, MYT1, KCNH3, SEMA5B, AOX1, RGS7, RARRES2, TMEM163, PANO1, NABP1, ENTPD3, ACAT2, EPHX1, CRISPLD1, CYB5R1, PCDH8, PPFIBP2, KMO, C3orf70, CD4, SLC12A4, ORC1, CALCR, TGFBR2, LYPD6B, ATP6V1H, TSPAN7, CPLX1, MIEF1, CHODL, AMY2B, NPPC, LEPR, DCTPP1, GCOM1, RFC3, GLDN, GRAMD1C, GAS2L3, SLC18B1, IQSEC2, PRLR, PRRT1, KIF18B, SPIN2B, PDLIM5, HS3ST1, PARM1, DIS3L2, SLC1A1, TYMS, SGK1, HYAL4, SPA17, PARPBP, TRIM2, ELK3, SEMA6A, RRM1, CTSS, KCND2, FOXI3, HASPIN, ZNF486, KCNJ3, CACNG4, SLC26A11, ABCD2, PNPLA7, MR1, ST6GAL2, SH2D2A, FANK1, TRPA1, H3C15, FOXL2NB, YPEL3, DEK, CD70, ACSM5, ZNF695, ARHGAP20, TCIM, VCAM1, GFRA1, PBK, C3AR1, LHFPL6, TMEM63B, RASSF2, ELOVL2, SHISAL2B, TNFRSF9, DUSP15, SLC7A7, TOP2A, TMX4, STXBP5L, SLC25A36, IFI30, PTGER2, COLEC12, HEXA, CYTH4, KLK13, DYNC1I1, CTSF, OLR1, DMRT1, NPR3, KCNC1, SYNPO2, CFAP44, OCEL1, PTX3, SPC24, THAP10, DPP6, RASGEF1B, RGS5, FAM89A, PDE10A, PBX1, POGLUT1, PRKG1, IL2RB, TMEM87B, RHPN1, FREM2, EDIL3, OLIG1, GPR19, FOXC2, TSPAN10, CDCA4, ALOX5AP, SLC6A16, COL7A1, ACP3, CENPE, TMEM86A, ACBD7, F11, TCN2, CENPN, LRP5, MGAT5B, LAMP3, LRATD1, C18orf54, XRCC2, FAM86B1, SMPD1, CA12, GKN1, AADAC, CDC42BPG, KIAA1549L, MMP25, FAM216A, CCDC34, CCDC159, SAMD13, H2AC6, C5, MLLT3, WFS1, DNMT1, FZD8, RUMY4, BRINP1, SPTB, NAE1, ERLIN1, MAN2B2, PARP1, LETM2, SYT9, HSPB7, SHFL, ANKRD55, NRP2, NUDT9, PSRC1, GCH1, GPRC5C, FIBIN, FKBP14, RAB27A, CCNF, SALL3, KIF15, PLSCR4, MAP3K14, RASGRP3, KCND3, MATN2, ATP1B2, APLN, UBE2S, PRR5, HERC3, PTPRK, ZDHHC11B, KCNJ6, SOX1, PPM1N, TRPV4, RIPOR3, GPRC5B, DNAJC1, COLEC10, STAT2, HUNK, BCL2L15, CHN2, EPHB2, XKR3, RSPO3, IL1R1, PTPRO, GFPT1, H4C14, B3GNT8, BIRC5, ST8SIA1, RARRES1, GRAMD2B, CCDC15, HEYL, SGO2, PPM1H, TIE1, SLC16A6, C4BPA, MFAP4, HOPX, SLC5A3, GRIA2, PLA2G15, TMTC2, DLX3, HSD17B14, KCNQ4, SOX11, HLA-F, DSCC1, RBBP8, F2RL1, PROC, MISP, CDC6, CENPW, TRABD2B, ATF6B, AMH, PTPRE, CPLX2, GRIK4, UNG, KCNK3, PRSS35, ARHGEF26, PTPRN, MTFP1, SYNE3, GPC3, MND1, SLC8A3, EPHA7, CPED1, PAX6, STXBP5, PIK3R5, IL18RAP, IGFBPL1, PTPRH, DNA2, ENPEP, RAG1, XKR5, LAMA2, ALYREF, IFI35, PROS1, ECM2, PINK1, ATP8B1, TMEM132B, P3H3, C2orf15, CENPI, IL10RA, SPTA1, CDCP1, NPL, MAP2K6, BOC, CPEB3, TPRG1L, SLC22A5, ARRDC4, CPEB4, RNF207, SCN4B, MCAM, LRTM3, MYBPH, NOVA2, ATP7A, RMI1, RAD51, RRM2, DHFR, FCHO1, LYRM7, RND1, TGFBR3, IL1RAPL2, METRN, ERMP1, OSGIN1, FAM161A, IL11, SLC15A3, ATF3, ITM2A, PLXNA2, PSAT1, HOXA2, ACE, GRB10, ARL4A, CD1D, TNFSF12, NRTN, HTR2B, TNFSF10, RMI2, USP2, DNAJB9, IFT56, NR1H4, RASAL1, SNTB1, HIRIP3, SAPCD2, CEP128, SAT2, ITGA1, PPP1R3B, PCOLCE2, MME, CKS1B, SRPX, CDH4, SLC7A10, JAG1, ASPM, EYA1, IGSF1, HYPK, PLCB1, TIMP2, DNAJC12, DNAH12, PLXNA3, CDC42EP2, ARMC9, HAAO, CCND3, FCHSD2, ISLR2, FOXO3B, CNBD2, SAMD9L, LRP1B, TCHH, ARID3B, ADRA2A, ADAM28, NPHP1, FBXO2, EPHA8, CENPS-CORT, ERFE, CERCAM, GNPTG, PHLDA2, GPRC5A, FOXD4, FKBP10, ZFHX2, DCAF4L1, PTPRU, OLIG2, GALM, LPAR4, NATD1, EFTUD2, SELP, RUMY2, SUSD3, MMP12, LOX, NLGN3, JPT1, GATA6, CTH, AURKB, C1S, KCTD12, SNAP91, JPH1, PCDHGC5, INSM1, POLN, GJA1, TTPA, PTMA, GSTM2, RTL8C, CCNG2, RPS15A, ENOX1, SEMA3D, PWWP3B, SMAD1, CDH12, TINCR, PDE3B, MFNG, C18orf32, WNT6, TOM1, UBE2T, CD247, MYOF, CCDC186, GNG4, SORCS1, NIPAL4, SCG2, PRR11, KCNF1, LRRIQ1, SATB1, SCPEP1, CCDC40, EMP1, COL19A1, ZNF273, RAB27B, RAB43, PBXIP1, RUVBL1, JAM2, ATP1B1, H2BC21, INPP5D, KRT86, TLR1, ELOVL6, CACNA1G, LRRC2, GMPR, WLS, CYP4X1, YIPF3, NRCAM, CENPO, CENPM, MOCOS, SH3GL2, C8orf48, RAB3B, RPA4, ARHGAP11B, ESX1, ETV1, ADCY1, HMMR, HOXC8, BEND4, PLD3, FOXB1, DYNC2I2, NOG, STMN1, EPDR1, SLC39A8, PINX1, HPGD, ANK3, CALHM5, PSMB7, ATP6V0A1, STAT1, PKIA, CKAP2L, REEP1, FAM167A, MAFB, FZD7, HMGA1, GLYATL1, SACK1D, JADE1, TUBB4A, CDHR3, XRCC3, SLC25A30, PROSER1, FAM135B, ABCA6, CCSER1, HMGCS2, RIT1, KANK3, ATAD5, FAT3, AQP11, KLHL14, RET, RADX, TCF15, H2AJ, DRGX, APOL2, AMN1, PTGS1, PKD1L2, LAMC3, PI16, TSPAN5, COL15A1, TBC1D8B, TTK, P2RY1, EPHA5, HOXD1, UBE2QL1, RMDN2, SECTM1, SLITRK6, MFSD1, HOXA13, SMIM14, SPINT1, TRIM22, NMUR2, ARHGAP24, SAMHD1, PHEX, AFF3, NKD2, MIS18A, SNCAIP, TRERF1, KCNG3, TCF19, ZNF620, SLFN11, ZBTB7B, MIGA1, KANK4, POLR3K, C1RL, RTL5, PPIC, ELFN1, N4BP2L1, HLA-G, RASL12, DLGAP5, C4BPB, ZNF90, CDKN3, ACSL4, THBS4, PRC1, PIANP, DAAM1, FAM171A2, AMTN, ADAMTS16, ORMDL3, ARSA, SNAP25, GPNMB, FLT4, LIPH, DPYD, ATP9A, CDC25A, TUBGCP4, CCDC181, HOXB6, VWA5A, MT-ND6, UPP1, AMIGO1, SLC6A15, FN3K, LRRK2, KCNJ8, RDM1, FLT3, NKAIN3, CTTNBP2, PBX4, HHIP, MYO7B, NUDT11, FERMT2, GINS1, ERLEC1, JAK3, RHCG, CDKN2B, MRAP2, NYAP2, LRRC49, DNM3, RAD54L, SAAL1, GOLM2, CROT, FAM174A, TUBB2A, PRRG1, KCNAB1, BCO2, NAV3, ZNF665, LPL, SUV39H2, MGARP, HJURP, FKBP1B, FBXO32, RNF169, FAM8A1, ASS1, MINDY1, LRP1, GAD1, ATP6AP1, CEP152, MCM3, KIF24, TGM2, ECE2, ATE1, SYK, CYP1A1, ABCA7, SCARA3, TEX30, MSC, IGFL4, MNS1, ANKRD33B, VWDE, PLIN5, RBP4, IDO1, CNTNAP2, MMP15, TIMP1, GUCA1B, IL10RB, BTN3A2, CHRM2, E2F2, LIMCH1, ADAM33, NKX2-4, PRKN, PPEF1, TXNIP, TMEM129, BRI3, DCLRE1B, PTTG1, CD52, NOX5, CDIN1, UBD, COL1A2, FBXL13, WIPI1, TBX2, HFE, GEN1, RBFOX1, GPR155, KCNK17, SYNGR1, COL24A1, SLC46A3, YIPF2, ATG13, ABCA9, ARSG, CD38, EZR, ACAP1, ITK, PCDHGA5, TNFSF18, PTPN5, REC8, PSD, SLC4A4, PM20D2, NFATC4, ASF1B, TGFBR3L, PRKAG2, KHK, GLCE, VGF, BMF, NEUROD1, IL18R1, SLC52A1, HLF, CORIN, WDHD1, FHOD3, PJVK, STAT3, ERAP2, DTL, DNAJC30, HSD17B11, MAP7D2, SLC39A13, GBP5, ENPP2, LIX1, E2F7, TEX15, PARP14, NEFL, SLC43A1, CNKSR2, MCOLN3, HPSE, KCNH1, TMEM25, CHST13, SEMA3E, ITM2B, ADAMTSL1, KDM7A, SLC19A3, CA14, LIN28B, BTD, PSMC3IP, SLC22A23, CILP, ZNF300, GATA2, ST6GALNAC5, PALMD, NR2E3, MMP3, GLI2, LGALS3BP, IQCN, POLR2G, SIX4, RAB3A, ANO5, IGIP, CD83, SBSPON, TMEM158, GINS4, MUTYH, KIAA0408, TK1, CDCA8, ZNF536, ASL, DPF1, CBX6, AKR1C3, SLC9A3, EIF3I, VSIG1, VGLL4, RPAIN, AKR1C1, RAD51AP1, SLC7A14, CARD10, ZNF26, EXO1, TAC1, TACR1, JPH2, ZMYND10, BATF2, APC2, LDHD, ACAN, DUSP4, KCNJ4, GRN, KIF18A, CSPG4, RGS17, ADM, C15orf62, NPY1R, ZMAT4, NALCN, INKA2, CFI, EZH2, PADI2, SERTAD4, ARMC3, ADGRB3, KIF20B, IMPDH2, ARHGAP19, CADPS2, ARMCX3, NUP210, C7orf57, PHYH, CNNM2, MCM7, KCNS1, GABRG3, BAMBI, NEUROG3, KLK7, G0S2, FRY, CGN, GNPTAB, BRCA1, NUSAP1, PCDH17, PIF1, SERPINI1, SGO1, IL16, LRRTM3, RAB7B, POU2F2, MXD4, SHISA7, B2M, TEK, AQP1, FGFBP2, LMNB1, SPNS2, FRK, ST3GAL1, GASK1A, NCAPG2, ANKRD18A, CHST11, H3C4, SLIT2, VAX2, SLC10A4, HEPH, ADAM23, CMSS1, RNASEH2A, RHOU, CLSTN2, POPDC3, FBXO43, BMP4, CDKN2C, LEAP2, CYP27C1, GOLT1A, ACSL5, RFC5, FAM78A, BUB1, EFCC1, TAF13, INCENP, CDK2, HEY1, COTL1, AK7, STOM, CACNB4, ASPHD1, CFTR, MYBL1, PLK4, SLC4A10, NAPA, DIRAS2, MYO6, DYM, SLC25A4, TBL1Y, LAPTM4A, DMRT2, SMS, PSD2, POLE2, C3, CCNP, ERN1, SLC38A10, COL6A3, SMPDL3A, DUSP9, ELAVL3, DUSP2, SSUH2, CAP2, RAB39A, SLA, H2AC18, B3GNT9, IRS1, TMEM221, TFEB, TMEM100, GBP2, SNED1, OSTM1, SEC14L5, C10orf90, GIPR, TMEM145, CLIC5, DTX4, TACR2, RASSF6, LPCAT2, MROH1, FBXO10, DPF3, LAPTM5, STARD13, CALU, PPL, L3MBTL4, ACVR1C, SYNE2, FANCD2, C1QL1, CD164, ANKRD20A1, XYLT2, GPR176, TMEM255B, ZNF519, CBLN1, PLD5, MYLK4, DNAH6, KRT7, SPARC, CNTF, SAXO4, WSCD1, TMC7, SUCNR1, RAB6D, CHSY3, CCKAR, TMEM209, CPNE7, CACFD1, TMEM164, MTHFD1L, VAX1, ELOVL3, CKMT1A, HS6ST3, AP1M2, ASNS, PARP9, GFPT2, KRT80, APOBEC3B, PAQR4, DBP, CDK1, GPC5, JMY, GPR4, SLC12A5, PCSK1N, PALM3, PLEKHA7, S1PR1, TIPIN, FBXO5, YPEL5, SUMF1, ITGA8, NBL1, CENPH, SPRYD3, AQP6, ERVMER34-1, FGF1, ELF3, KIF23, TSHZ2, TRAPPC3L, SLC16A14, FMN1, COL3A1, DENND2A, TMEM91, ACADS, SIX2, KLHDC8A, CTNS, CTSD, FBXW10B, MID1, SCIN, PKMYT1, LCTL, ARL14EPL, FEV, CCNB2, NXPH2, TSLP, KCNG1, JAKMIP1, TUBA1B, FGF5, TAPBPL, PLEKHH2, PEG3, DEPTOR, EFHD2, AFAP1L1, ONECUT2, PLP2, WFDC2, HIPK3, HBQ1, MAPK8IP2, BARD1, DOC2B, TERT, TMTC4, FOSL1, NEIL3, SV2C, CAPS, STC1, NCAPD2, IGSF9, INSIG2, SLC30A3, UGT1A1, CCDC9B, THSD7A, INSYN1, LRRC36, PLCH2, PODN, MMD, CDC25C, BTG3, WASF1, BAALC, LONRF3, FOXC1, IGDCC4, VTN, RIN1, CUBN, CD200, NET1, POLA2, RAB40B, CORO1A, FAXDC2, SOX15, SAMD4A, FBXO44, GLE1, SULT1C2, SLC31A1, ZSCAN5A, F2RL2, SELENOM, CABCOCO1, RPUSD4, PALM2AKAP2, RYR2, FBXO15, FAM3C, FGB, MZT1, ACADL, NDP, NIBAN1, FKTN, CADM3, TPH1, NLGN4X, CHEK1, MYOM1, TMPRSS6, SNRNP25, H3C6, KCNN2, CIT, SSRP1, NAALADL2, KCNQ5, CES5A, ZNF257, CDC20, FANCG, SLC71A2, RGS20, ABCC4, FSTL4, FBLN5, CHRNA1, FANCI, MCM2, CCDC110, TCF24, MZF1, MAN1A1, APOL6, NRXN3, KCNK6, BHLHA15, CAMK2B, FAM174B, GLMP, ACVR1, PKIB, GLI1, CCN2, NKX3-2, TMEM165, JAG2, LYNX1, TIAM1, ZBTB1, TMEM26, MAP3K8, KIFC1, ABCA10, PIM1, EPS8, PCNA, NDUFB5, HOXB5, NINJ1, TET1, PDZRN3, ELAVL1, KRT81, DDIT4L, LY96, FAM81A, TP73, CNTN1, PNOC, TSEN15, HSD17B2, GABRA3
Column: jci-130-130379-s389.xlsx-GENES-Supplemental_Table_4
Caption: Supplemental Table 4

Paper: PMC7324187
